Paper: PMC12833988
Source: Rummagene, which extracts columns of genes from supplementary tables. Genes are given as human symbols even where the study used another organism, and not in the table's order.

Column: medscimonit-32-e949032.nxml-Table_1-Unnamed_0
Genes (11): OSBP, OSBP2, OSBPL7, OSBPL3, OSBPL5, OSBPL2, OSBPL6, OSBPL10, OSBPL9, OSBPL11, OSBPL8

Column: medscimonit-32-e949032.nxml-Table_2-Protein
Genes (9): OSBPL5, OSBPL11, OSBP, OSBPL10, OSBPL2, OSBPL9, OSBPL8, OSBPL3, OSBP2
